Paper: PMC6401360
Source: Rummagene, which extracts columns of genes from supplementary tables. Genes are given as human symbols even where the study used another organism, and not in the table's order.

Column: v1.xml-Table_2-Unnamed_0; v1.xml-Table_3-Unnamed_0
Genes (15): TNFRSF1B, PIGF, ICAM1, IL6R, CRP, IGFBP1, IL6, BDNF, TNFRSF1A, MMP9, EPO, VEGFA, MPO, NTF4, CCL5
